Gene lists read by software from the paper's tables and supplementary files (Rummagene). Names were converted to human gene symbols, whatever the organism studied; row order is not kept.

Genes (9): DNER, TNFSF14, LTA, CCL23, IL1A, CCL19, TNFSF12, EIF4EBP1, CD40
Column: fpsyt-15-1465291.nxml-Table_1-Exposure

Genes (91): TNF, MMP1, SULT1A1, OSM, SIRT2, IL7, IL33, CD5, NGF, CD40, IL1A, IL4, IL12B, IL2, TGFA, ADA, IL20RA, FLT3LG, CCL28, CCL20, LIFR, IL5, AXIN1, EIF4EBP1, CD274, CST5, CXCL9, CASP8, FGF5, CXCL1, IL13, IL17C, CD6, CCL8, KITLG, MMP10, IL10RA, IL17A, NRTN, ARTN, GDNF, S100A12, STAMBP, IL15RA, IL18R1, TNFSF14, VEGFA, CCL23, CCL3, IL6, FGF21, CCL25, CSF1, FGF19, CCL19, CX3CL1, LTA, CXCL8, CCL2, SLAMF1, IL18, IL10, CXCL6, IL20, TNFSF10, IL2RB, CXCL10, TSLP, TNFRSF9, CDCP1, IFNG, NTF3, TNFRSF11B, DNER, CCL7, TGFB1, IL24, CXCL5, CCL11, TNFSF11, CCL13, CCL4, CXCL11, CD244, HGF, PLAU, IL10RB, IL22RA1, FGF23, TNFSF12, LIF
Column: Table1.xlsx-S1-Supplementary_Table_1_Causal_effects_of_circulating_inflammatory_proteins_on_schizophrenia; Table1.xlsx-S2-Supplementary_Table_2_Causal_effects_of_circulating_inflammatory_proteins_on_schizophrenia_by_IVW_method

Paper: PMC11560794
